Paper: PMC12414765
Source: Rummagene, which extracts columns of genes from supplementary tables. Genes are given as human symbols even where the study used another organism, and not in the table's order.

Column: Table_3.xlsx-03_PPI_stress-Unnamed_1; Table_4.xlsx-03_PPI_betweenness-Unnamed_1
Genes (10): APRT, LCAT, PTGS2, APOA1, CYP4F3, ABCB11, TH, PLA2G2A, UGT1A9, CYP19A1

Column: Table_5.xlsx-03_PPI_bottleneck-Unnamed_1
Genes (10): APRT, NDUFB7, PLA2G2A, APOA1, CYP4F3, PTGS2, ABCB11, TH, UGT1A9, LCAT

Column: Table_10.xlsx-TF_network_new-TF
Genes (187): E2F6, EWSR1, SIN3A, RELA, CTCFL, CBFB, FOXA1, GRHL3, TBP, SUMO2, ZNF143, KDM4C, RARG, TFAP2C, HOXA1, GATA1, GATA4, GABPA, E2F1, EZH1, SMC1A, USF2, HCFC1, FOXD2, CBX8, MTA3, BRD3, MXI1, TP53, TCF21, POU2F1, RAD21, KLF4, VEZF1, GATAD1, CEBPB, E2F3, SP1, ZNF263, TAL1, HNF4A, GATA3, CEBPA, ZNF384, NR3C1, MED12, KLF1, ELK1, CHD1, TRIM28, ARNT, NR2C2, MYC, RFX2, MYB, STAT3, LMO2, RXRA, NFAT5, ELF1, RB1, EGR1, KDM4A, DDX5, NFYB, MYBL2, TAF1, KAT5, RNF2, CHD7, ESR2, WDR5, ZNF92, MNT, ELK3, NOTCH1, ZEB1, ATF2, CTCF, CREBBP, NRF1, RBBP5, PBX1, MED1, ZFP42, RUNX1T1, THAP1, RUNX1, BRCA1, KLF5, CEBPD, ATF3, TBL1XR1, JUND, KLF9, ETS2, CREB1, ELF2, SFMBT1, ERG, BRD2, BHLHE40, ARID3A, YY1, KDM5B, SPI1, FOXG1, TFAP2A, HINFP, VDR, RYBP, PAX5, HMGN3, IRF1, RUNX3, MAX, SUZ12, MAZ, XRN2, CBX3, BCL3, ZFX, TP63, BRD4, TFAP4, STAT5A, FOXP1, AR, TCF12, SRF, ZNF83, HIF1A, FOXM1, NFYA, PBX3, FOXA2, EP300, SOX9, GMEB2, HDAC1, EBF1, STAT1, ETS1, CDK7, HNF4G, PHF8, E2F4, RBCK1, STAG1, REST, SMC3, POLR2A, MYH11, SP4, GTF2I, HOXC6, PPARG, JMJD6, ESR1, RCOR1, SAP30, NRIP1, BACH2, ESRRA, NFIC, TEAD4, RARA, CDK9, ZBTB7A, ETV1, MYOD1, TCF3, NR2F2, ELK4, E2F7, LMNB1, UBTF, SMARCA4, TAF3, HEY1, HDAC2, PGR, SRC, CDK8, FLI1, SIX5, USF1
